Paper: PMC8511544
Source: Rummagene, which extracts columns of genes from supplementary tables. Genes are given as human symbols even where the study used another organism, and not in the table's order.

Column: tau-10-09-3566.nxml--Alternate_nomenclature
Caption: the cell markers present on the surface of isolated USCs by flow cytometry analysis (**Table 3**)  Flow cytometry for cell surface markers of USCsCD11bCD14CD19CD29CD31CD34CD40CD44CD45CD54CD73CD79CD90CD140bCD146CD166CD80CD86HLA-ABCHLA-GHLA-DR
Genes (14): CCL1, CCL2, CCL3, CCL4, CCL5, CD40LG, CXCL1, CXCL10, CXCL11, CXCL12, CXCL8, ICAM1, IL16, SERPINE1

Column: tau-10-09-3566.nxml--Markers
Genes (16): ALCAM, CD14, CD19, CD34, CD40, CD44, CD80, CD86, HLA-G, ICAM1, ITGB1, MCAM, NT5E, PECAM1, PTPRC, THY1
